Paper: PMC11228217
Source: Rummagene, which extracts columns of genes from supplementary tables. Genes are given as human symbols even where the study used another organism, and not in the table's order.

Column: jmg-2023-109667.nxml-Table_1-Gene
Genes (18): MOK, OTUD4, FGF3, CES1, LDHD, SYPL1, KCNC2, PIERCE1, ZNF646, DERA, NFASC, ACTRT1, CEP170B, SLC16A8, IL17RB, GALE, AKR1B15, MTNR1B
